Paper: PMC10916047
Gene lists read by software from the paper's tables and supplementary files (Rummagene). Names were converted to human gene symbols, whatever the organism studied; row order is not kept.

Column: 13041_2024_1086_MOESM2_ESM.xlsx-DEGs_FDR_0_1_FC_1_2-Table_S2_List_of_genes_differentially_expressed_between_PD_patient-_and_control-derived_cortical_neurons
Genes (132): SPINT2, MTTP, RSPO2, GPRC6A, RFX6, LYNX1, CD248, FABP5, NDST3, PEAR1, RNF213, TXNIP, B4GALNT3, IQCH, GNPDA2, FOXA3, ZNF101, PRODH, GRHL3, NPY, PMP2, KCNJ13, EPHA4, NAA38, ZNF185, ITGA6, LUM, EMX2, SLC35D2, YBX2, TMC7, PRRG4, EMID1, COL4A6, ARX, ALDH1A2, CLDN11, GSTM5, ZNRF2, NRG2, ARRDC4, KRT19, GCNT1, SEMA5B, RNASET2, ZNF536, STK32A, CHI3L1, ELP4, RIPK4, PLCG2, IQGAP2, SLC67A1, BCO1, IKZF2, TNFRSF17, ACCS, MLXIP, PHYH, TRPM8, BST2, DDIT4L, XDH, BTG2, WNT7B, CYSTM1, HTR1D, POTEE, EIF4EBP1, NOS2, TJP3, ATP8B4, FOS, CSMD2, ZNF560, CLU, UNC5B, NUP62CL, MYCN, ARL4D, OTX1, NBPF26, PAPLN, BARHL1, SLC1A3, PODXL, KCNC3, SPP1, SERPINB9, JAG1, PDGFRB, GLDC, COL8A1, NPIPA5, ALKAL2, ANKRD6, PLEKHG4, CDH9, VWCE, C1orf115, FZD7, SLITRK2, SELENOV, MME, ADORA1, RHPN2, GALNT10, PRUNE2, COL3A1, EIF5A, SEMA3C, ZNF467, DCN, NCCRP1, PRKAA2, PCDHGB4, SLC7A8, PNCK, SDK2, HHIP, BOC, EFCAB13, STOX1, PLCB1, GLI1, LARGE2, DACH2, UCP2, ALPK2, CLEC19A, POSTN, XKRX

Column: 13041_2024_1086_MOESM4_ESM.xlsx-Sheet1-Unnamed_2
Genes (72): RAD21, ATF4, KDM5B, TEAD1, EP300, GLIS2, MAX, ZNF460, TFAP2C, ESR1, SMARCA4, SUZ12, XRCC6, SMC1A, TRIM24, TLE3, DUX4, E2F1, CEBPD, BCOR, ARNT, BAP1, STAT3, POU2F1, NRF1, TWIST1, TP53BP1, MITF, ZNF768, FLI1, BAHCC1, BRD9, FOXA1, CREBBP, MEAF6, ARID2, EPAS1, SIN3A, PAF1, NIPBL, HDAC1, ZNF687, ZNF770, MYC, KMT2B, KDM2B, ZNF839, SOX9, HEXIM1, PML, KLF4, FGFR1, NCAPH2, AR, ZBTB33, ONECUT1, ZNF189, ELF1, HIF1A, KLF17, HDAC2, BRD4, GABPA, CEBPB, KMT2A, SNAI2, FOXA2, NCAPG, BMI1, NELFA, CTCF, ZBTB7A
